Gene lists read by software from the paper's tables and supplementary files (Rummagene). Names were converted to human gene symbols, whatever the organism studied; row order is not kept.

Genes (13): HNRNPU RACGAP1 SNRNP200 PLK1 SRC FN1 CFH KMT2C MYL6B LYN MARCKSL1 TOP2A NF1
Column: pnas.2623700123.sapp.pdf-0-Target

Paper: PMC13715755
